Paper: PMC9035000
Source: Rummagene, which extracts columns of genes from supplementary tables. Genes are given as human symbols even where the study used another organism, and not in the table's order.

Column: 439_2021_Article_2303.nxml--Gene
Caption: suffered from bilateral moderate high-frequency HI as well as late-manifesting (at the age of **3**)  Possibly solved, partially solved, and unsolved cases showing multi-locus variationMYH14FBN2RHOMEFVPRPF8CACNA2D4USH2AMYO7ACDH23G6PD
Genes (10): CACNA2D4, CDH23, FBN2, G6PD, MEFV, MYH14, MYO7A, PRPF8, RHO, USH2A

Column: 439_2021_Article_2303.nxml--Phenotype
Genes (8): ADGRV1, CDH23, CLRN1, MYO7A, OTOG, USH1C, USH1G, USH2A
